Gene lists read by software from the paper's tables and supplementary files (Rummagene). Names were converted to human gene symbols, whatever the organism studied; row order is not kept.

Genes (15): BIRC5 C1S C5 CCL28 FABP3 HMGN1 HRG KLK11 KLRF1 LEP LMAN2 MDK PIM1 PRKAA1 RSPO3
Column: cancers-12-03787.nxml--Protein_Name
Caption: p = 0.007. The complete list of proteins correlated with TAI is presented in **Table 5**  Proteins correlated with total adipose index (TAI)Human-virusCFHTP53DKKL1AFMPLGSFRP1UBE2G2F9KLKB1PTNLTBRKEAP1APOECCL16

Genes (14): AFM APOE CCL16 CFH DKKL1 F9 KEAP1 KLKB1 LTBR PLG PTN SFRP1 TP53 UBE2G2
Column: cancers-12-03787.nxml--Protein_Name_1

Genes (14): AFM AHSG BOC FCER2 IFNAR1 IL33R INHBA KRAS PDXK SPP1 STK17B TLR2 TNFRSF10A WFIKKN1
Column: cancers-12-03787.nxml--Protein_Name_2

Paper: PMC7765482
